Paper: PMC13500466
Source: Rummagene, which extracts columns of genes from supplementary tables. Genes are given as human symbols even where the study used another organism, and not in the table's order.

Column: 41598_2026_56684_MOESM5_ESM.xlsx-Table_S1-symbol
Genes (84): PLEKHA5, PLEKHA6, PIK3CA, MTMR10, ARF1, RAB5A, MTMR14, MTMR3, PNPLA6, GDPD5, PIP4P1, PITPNB, PI4KB, PIP5K1A, INPP4B, SBF1, MTMR4, PLEKHA3, SYNJ2, PIP4K2C, INPP5K, TIPE1, PIK3CG, PIP5K1C, PI4K2A, ARF3, INPP5F, PIK3R3, VAC14, INPP5D, SYNJ1, PIP4K2A, INPP5J, GDPD1, PI4KA, ENPP6, BMX, FIG4, MTMR9, RAB4A, TNFAIP8, GDE1, PIK3C2G, INPP5E, PTEN, MTM1, PNPLA7, PIK3CB, MTMR12, MTMR2, PIK3CD, PIK3R2, PIK3C2A, INPPL1, RUFY1, PIK3C2B, TPTE2, TIPE3, TPTE, PLEKHA4, MTMR1, GDPD3, OCRL, PIP4K2B, SACM1L, PTPN13, PIK3R4, PIKFYVE, PI4K2B, PIK3R5, PIP5K1B, PLEKHA2, MTMR8, PIK3R1, SBF2, PIK3R6, INPP4A, PIK3C3, RAB14, PLEKHA8, MTMR7, MTMR6, PLEKHA1, TIPE2

Column: 41598_2026_56684_MOESM6_ESM.xlsx-Table_S2-gene
Genes (36): ADORA2A, BTLA, TNFRSF4, BTNL2, TNFSF14, CD40, IDO1, IDO2, KIR3DL1, TNFSF15, CD86, CD200, CD200R1, NRP1, CD274, CD276, TNFRSF25, CD48, CD28, CD27, HHLA2, PDCD1, TIGIT, CTLA4, CD160, TMIGD2, LAG3, CD70, TNFRSF18, TNFSF9, TNFRSF8, LAIR1, LGALS9, CD40LG, ICOS, CD244

Column: 41598_2026_56684_MOESM8_ESM.xlsx-Table_S4-symbol
Genes (36): PLEKHA5, GDPD3, MTMR4, SYNJ2, PLEKHA2, PNPLA6, PIK3R1, GDPD1, MTMR10, PLEKHA6, INPP4B, PLEKHA8, MTMR9, PIP4K2C, PIK3CG, MTM1, INPPL1, ENPP6, PIK3R2, TPTE2, PIP5K1B, INPP5K, MTMR7, SACM1L, BMX, PIK3R5, PLEKHA1, TIPE3, TIPE2, FIG4, PIK3C2G, PIK3R3, RAB14, PTPN13, MTMR6, TIPE1

Column: 41598_2026_56684_MOESM13_ESM.xlsx-Table_S9-gene
Genes (18): CD274, IDO1, CD70, IDO2, TNFRSF4, CD160, PDCD1, TNFSF15, CD200R1, TNFSF9, BTLA, TNFRSF18, ADORA2A, CD40LG, CD40, LGALS9, CD276, HHLA2

Column: 41598_2026_56684_MOESM16_ESM.docx-0-Gene
Genes (21): CD40, CD28, TNFSF9, CD86, TNFSF18, BTLA, CD244, IDO1, LAIR1, ADORA2A, CD200R1, PDCD1, ICOS, CD48, CD276, CD274, CD70, CD40LG, CD160, TNFSF15, IDO2
